Paper: PMC3766266 (part 22 of 105)
Gene lists read by software from the paper's tables and supplementary files (Rummagene). Names were converted to human gene symbols, whatever the organism studied; row order is not kept.

Column: 1476-4598-12-70-S6.xlsx-c2_all_v3_1_symbols_7ARACNE_FAe-AKR1A1
Genes (2119): AAMP, ABCA1, ABCC1, ABCC3, ABCC8, ABCE1, ABCF2, ABCG1, ABHD1, ABHD2, ACAA1, ACACA, ACACB, ACHE, ACKR3, ACOT9, ACP3, ACSL1, ACTA2, ACTC1, ACTN1, ACTN2, ACTR3, ACTR8, ACVR2A, ADAM19, ADAM9, ADAMTS4, ADCY1, ADCY4, ADCY7, ADCY9, ADCYAP1R1, ADGRE1, ADGRG6, ADH1C, ADORA2A, ADPGK, ADRA2A, AFAP1L2, AGAP2, AGO2, AGPS, AGT, AGTR1, AGTR2, AGTRAP, AGXT, AIF1, AIMP2, AJAP1, AKAP13, AKAP8L, AKAP9, AKNA, AKR1C1, AKT1, AKT3, ALCAM, ALDH18A1, ALDH1A1, ALDH1A2, ALDH1A3, ALDH1B1, ALDH1L1, ALDH2, ALDH4A1, ALDH5A1, ALDH7A1, ALG11, ALOX12B, AMPD2, AMPH, AMZ2, ANG, ANGPT1, ANKRD54, ANLN, ANO1, ANP32E, ANXA11, ANXA13, ANXA2, AOAH, AP3M2, APBB2, APC, APIP, APLP2, APMAP, APOA1, APOL3, APP, AQR, AR, ARAP1, ARCN1, ARF1, ARF6, ARHGAP1, ARHGAP12, ARHGAP24, ARHGAP4, ARHGEF11, ARHGEF7, ARID1A, ARID5B, ARK2N, ARL16, ARL3, ARL4C, ARL6IP1, ARMCX1, ARNT, ARPC1B, ARPC2, ARRB1, ARRDC3, ARSG, ART3, ASAH1, ASPH, ASPN, ASXL1, ATF3, ATF5, ATF6B, ATP10B, ATP13A2, ATP1A1, ATP1A3, ATP1B3, ATP1B4, ATP2A1, ATP2A3, ATP5F1A, ATP5MC3, ATP5PF, ATP6V0C, ATP6V0D2, ATP6V1A, ATP6V1G1, ATP8A2, ATXN1L, ATXN3, AUTS2, B2M, B3GALNT1, B3GNT8, B4GALNT1, B4GALT1, BAALC, BAG2, BAG5, BAMBI, BARX1, BASP1, BAX, BBS9, BCAP29, BCAR1, BCAS2, BCAT1, BCL10, BCL2L11, BCL3, BCL6, BCL6B, BCO1, BDKRB2, BEND4, BET1, BEX1, BEX3, BHLHE40, BICDL1, BIN2, BIRC2, BIRC3, BIRC5, BLK, BLM, BLMH, BLNK, BLOC1S4, BLTP2, BMAL2, BMI1, BMP4, BMP6, BNC2, BOD1L1, BORCS8, BPTF, BRCA2, BRD3, BRK1, BTF3, BTG1, BTN2A2, BYSL, C10orf90, C19orf33, C1QC, C1R, C1orf56, C3, C3AR1, C4A, C4BPA, C5orf34, C9, CABIN1, CACNA1C, CACNA1I, CACNA2D2, CACYBP, CADM1, CALHM2, CALN1, CALR, CAMK2A, CAMK2B, CAMKK1, CAMSAP1, CAPN2, CAPN3, CARD18, CARTPT, CASP12, CASP2, CASP4, CASP7, CASP8, CASP8AP2, CASP9, CATSPER2, CAV1, CAVIN2, CBL, CBR3, CBX5, CCDC136, CCDC146, CCDC190, CCDC39, CCDC80, CCK, CCL15, CCL17, CCL19, CCL2, CCL23, CCL3, CCL4, CCL5, CCL7, CCN1, CCN2, CCNB2, CCND1, CCND2, CCNF, CCNG1, CCNJL, CCNK, CCNT2, CCR5, CCT3, CD14, CD151, CD200, CD22, CD24, CD247, CD28, CD2BP2, CD34, CD36, CD37, CD3E, CD40, CD47, CD53, CD55, CD80, CD81, CD9, CD93, CDA, CDC123, CDC14A, CDC25B, CDC27, CDC34, CDC40, CDC42BPA, CDC42EP3, CDC6, CDC7, CDCA5, CDCA7L, CDH1, CDIP1, CDK1, CDK10, CDK17, CDKL5, CDKN1A, CDKN1C, CDKN2A, CDKN2C, CDKN3, CDO1, CDR2, CDS1, CEACAM6, CEBPB, CEBPD, CELSR2, CEMIP, CENPA, CENPB, CENPH, CENPK, CEP57L1, CEP72, CES3, CFAP206, CFH, CFL1, CFL2, CFLAR, CGRRF1, CHAF1B, CHD4, CHD8, CHEK1, CHKA, CHP2, CHPF2, CHRD, CHRNA1, CIBAR2, CIITA, CITED2, CKAP2, CKAP5, CKMT1B, CKS1B, CLCA2, CLCN3, CLCN5, CLDN1, CLDN15, CLDN22, CLDN7, CLEC14A, CLEC2B, CLEC2D, CLEC6A, CLSTN2, CMBL, CMC4, CNMD, CNN3, CNRIP1, CNTRL, COA8, COL11A1, COL18A1, COL1A2, COL24A1, COL2A1, COL3A1, COL4A5, COL5A2, COL6A2, COL6A3, COL9A2, COL9A3, COLEC11, COPZ2, COQ8A, COX5B, COX6C, COX7A2L, COX7B, COXFA4, COXFA4L3, CP, CPA1, CPA6, CPEB1, CPNE3, CPNE6, CPPED1, CPS1, CPT2, CR1, CRABP1, CREB1, CRHBP, CRIP2, CRTAM, CRTC1, CRYAA, CRYAB, CRYL1, CSF1, CSF3, CSGALNACT1, CSGALNACT2, CSNK1D, CSRP2, CST3, CST6, CTCF, CTDNEP1, CTDSPL, CTH, CTIF, CTNNB1, CTNND1, CTPS2, CTRB1, CTRC, CTSB, CTSE, CTSK, CTSL, CTSS, CTSZ, CUL4B, CWC22, CWF19L1, CXCL1, CXCL10, CXCL11, CXCL12, CXCR4, CYB5A, CYBB, CYP19A1, CYP1B1, CYP2B6, CYP2C18, CYP2R1, CYP4A11, CYP4F8, CYP51A1, CYRIB, CYTH1, CYTL1, DAB2IP, DAPK3, DAXX, DBF4, DBF4B, DBI, DBN1, DBNDD2, DCLRE1A, DCN, DCP1A, DCT, DCTN1, DDB1, DDB2, DDHD1, DDX20, DDX39A, DDX3Y, DDX54, DEDD2, DEFA3, DEFA4, DEFA5, DEFB106B, DEFB131A, DENND1B, DERA, DERL1, DESI1, DFFB, DGAT1, DGKA, DGKK, DGKZ, DGUOK, DHFR, DHPS, DHRS2, DHRS3, DHX33, DIAPH3, DIO1, DIPK1A, DKK2, DLG3, DLGAP5, DLX2, DMD, DMGDH, DMTF1, DMXL2, DNAI3, DNAJB1, DNAJB4, DNAJB6, DNAJC8, DNM1, DNMT1, DNTTIP2, DOCK4, DOCK9, DOK7, DPF1, DPP7, DPYD, DPYSL4, DRAM1, DRD1, DRD4, DSP, DTD1, DTD2, DTYMK, DUSP1, DUSP4, DUSP6, DVL1, DVL2, DYNC1I1, DYRK1A, DZANK1, E2F1, E2F8, EARS2, EBNA1BP2, ECH1, EDC3, EDN2, EDNRA, EEF1A2, EEF1G, EEF2, EFCAB14, EFHD1, EFNA1, EFNA3, EFNB2, EFNB3, EGF, EGFL6, EGFR, EGR1, EGR4, EHMT2, EIF1, EIF2AK2, EIF2B1, EIF2B5, EIF2S1, EIF3F, EIF4EBP2, ELAVL1, ELL2, ELN, ELOC, ELOVL6, EMC9, EML2, EMP1, EMP3, EMX2, ENAH, ENG, ENOSF1, ENPP1, ENPP2, ENTPD4, ENY2, EPB41, EPB41L1, EPCAM, EPHA2, EPHA4, EPHA7, EPHB2, EPOR, ERBB2, ERBB3, ERCC1, ERG, ERICH1, ERO1A, ESR1, ETFA, ETNPPL, ETV3, ETV6, EXOSC4, EXOSC7, EXOSC9, EXTL2, EYA1, EYA3, EZH2, EZR, F10, F13A1, F2, F2RL1, F2RL2, F3, F5, FABP1, FABP4, FABP5, FADS1, FAIM2, FAM110A, FAM193A, FAM234A, FAM78A, FANCG, FANCI, FARP1, FAS, FASN, FAT1, FBLN2, FBN1, FBP1, FBRS, FBXO9, FCGR1A, FCGRT, FCMR, FDFT1, FGA, FGD3, FGD4, FGF10, FGF19, FGFBP3, FGFR4, FGL2, FHIT, FHL2, FKBP1A, FKBP4, FKBP5, FLNA, FLNB, FLT1, FLT3LG, FMO1, FMO2, FMO3, FMO5, FNBP4, FOLR1, FOS, FOSL1, FOXF2, FOXH1, FOXJ1, FOXM1, FOXN2, FOXO1, FOXO3, FOXO4, FRK, FRY, FRYL, FTSJ1, FTSJ3, FUBP1, FUS, FUT9, FXN, FYB2, FZD4, FZD5, FZD6, FZD7, G3BP2, GAB1, GABARAPL2, GABRP, GAD2, GADD45G, GAK, GALK2, GAR1, GAS2L1, GATA3, GATA4, GBA1, GBE1, GBF1, GBP1, GBP2, GCG, GCH1, GCNT1, GCNT2, GDF15, GDNF, GDPD2, GEM, GEMIN7, GFAP, GFPT1, GFRA1, GGH, GGTA1, GINS1, GLB1, GLDC, GLI2, GLO1, GLRX, GLUL, GM2A, GMDS, GMPS, GNA11, GNAI2, GNAO1, GNAS, GNB1, GNB5, GNG10, GNG12, GNG2, GNG3, GNGT1, GNS, GOLGA1, GOLGA8A, GPC3, GPC6, GPN2, GPR137B, GPR146, GPR15LG, GPR171, GPR65, GPRC5A, GPRC5B, GPRIN2, GPSM3, GPT2, GPX1, GPX2, GRAMD1C, GRB10, GRB14, GRB2, GREB1, GRIA2, GRIN1, GRINA, GRIP1, GRM7, GRN, GRSF1, GSAP, GSE1, GSK3B, GSPT2, GSTA4, GSTM2, GTF2A2, GTF2H1, GTF2H3, GTF3C2, GTSE1, GTSF1, GULP1, GYS1, H1-1, H1-2, H2AC16, H2AC4, H2AX, H2AZ1, H2BC17, H3C10, H4C1, H6PD, HAAO, HAL, HAND1, HAT1, HAUS1, HBA2, HCFC1, HDAC11, HDC, HDDC3, HDLBP, HECTD2, HELLS, HEPH, HERC5, HES1, HEXA, HEY1, HLA-C, HLA-DMA, HLA-DOB, HLA-DQA1, HLA-DQA2, HLA-DQB1, HLA-DRB1, HLA-DRB3, HLA-DRB4, HLA-E, HMGA2, HMGCS2, HMGN1, HMGXB4, HMMR, HNRNPA1, HNRNPDL, HNRNPK, HNRNPU, HOMER1, HOMER2, HOMER3, HOXA3, HOXA4, HOXB3, HOXB9, HOXD1, HOXD9, HRH1, HRH3, HS3ST5, HSD17B11, HSD17B2, HSD3B7, HSDL2, HSF5, HSP90AB1, HSP90B1, HSPA13, HSPA1L, HSPA4L, HSPB1, HSPE1, HTRA1, HUWE1, IAPP, IARS2, IBSP, ICAM1, ICAM2, ICE1, ID2, ID3, IDH2, IDH3B, IDS, IER2, IER3, IER5, IFIH1, IFIT1, IFIT3, IFNA14, IFNA21, IFNAR1, IFT70A, IGF1, IGF1R, IGF2R, IGFBP2, IKBKG, IL10, IL11, IL12RB2, IL13RA1, IL15, IL15RA, IL16, IL1R1, IL20RB, IL32, IL3RA, IL4R, IL6, IL6ST, ILF2, IMP4, IMPA2, IMPDH1, IMPDH2, INPP1, INPP5J, INPP5K, INSR, IPO5, IQCC, IQGAP1, IRAK1, IRAK4, IRF1, IRF2, IRF6, IRF7, IRF8, IRS2, ISG15, ITGA3, ITGA9, ITGAM, ITGAV, ITGAX, ITGB2, ITGB3, ITGB3BP, ITGB4, ITIH5, ITLN1, ITPKA, ITPKB, ITPR1, ITPR3, IZUMO4, JAG1, JAG2, JAK1, JAK2, JAK3, JAML, JARID2, JCAD, JMJD1C, JUN, JUNB, KANK1, KANSL1, KCNAB1, KCNB1, KCNH7, KCNJ8, KCNK3, KCNK5, KCNMA1, KCNN3, KCNQ1, KCTD2, KDM4B, KDM5B, KHDC1L, KHK, KHSRP, KIAA1549L, KIF14, KIF18B, KIF1B, KIF20A, KIF2C, KIF3B, KIF5A, KIF5B, KIR2DS2, KIT, KL, KLF6, KLF9, KLHDC1, KLHL2, KLHL24, KLHL25, KLHL6, KLHL9, KLK11, KLK3, KLK6, KLK7, KLRC2, KMT2C, KMT5A, KPNA1, KPNA2, KPNB1, KRT13, KRT17, KRT18, KRT19, KRT6A, KRTAP13-1, KRTAP5-8, KYNU, L1CAM, LACC1, LAMA3, LAMA4, LAMP3, LAMP5, LAMTOR2, LANCL1, LAPTM4A, LARGE2, LARP4, LARP6, LAT2, LATS1, LCE3E, LCLAT1, LCMT1, LCN2, LCOR, LCP1, LCP2, LCTL, LDHA, LDLR, LGALS3, LGALS3BP, LGALS9, LGALSL, LGMN, LHFPL2, LIG1, LILRA4, LILRA5, LILRB4, LIMA1, LIMD2, LIMS1, LIPC, LITAF, LIX1, LMO2, LMO4, LOXL1, LOXL2, LPIN2, LPP, LRP10, LRP4, LRP5, LRRC26, LRRTM1, LSG1, LSM4, LST1, LTAP1, LUM, LUZP4, LXN, LY6E, LYL1, LYN, LZTFL1, MACROH2A1, MAD2L1, MAF, MAGEA3, MAGEA4, MAGEA6, MAL, MAML2, MAN1A1, MAN2A1, MANF, MAP2, MAP2K2, MAP2K3, MAP2K4, MAP2K6, MAP2K7, MAP3K20, MAP3K8, MAP3K9, MAP9, MAPK1, MAPK11, MAPK14, MAPK3, MAPK8, MAPKAP1, MARCKS, MARCKSL1, MAT1A, MATN4, MATR3, MB21D2, MBD2, MBOAT1, MCM3, MCM4, MCM7, MCTP1, MDM2, MECOM, MED12, MED17, MED28, MED4, MEGF6, MELK, MESD, MEST, METAP2, METTL17, MFAP1, MFAP4, MFAP5, MFNG, MGAT2, MGAT4A, MGP, MGST2, MICAL1, MIOS, MIS18BP1, MKI67, MKRN3, MLC1, MLH1, MLST8, MMD, MMP1, MMP10, MMP13, MMP14, MMP3, MMP9, MND1, MNDA, MOAP1, MOB1A, MOB1B, MOGS, MON1B, MOSPD1, MPZL2, MRE11, MRPL13, MRPL2, MRPL36, MRPL43, MRPL44, MRPL9, MRPS18B, MS4A1, MSH6, MSX2, MT-ATP6, MT1F, MT1X, MTARC1, MTCL1, MTF1, MTG2, MTHFD2, MTM1, MTMR6, MTUS1, MTX1, MUC13, MUC4, MX2, MXD1, MXD3, MYB, MYBL2, MYBPH, MYC, MYD88, MYEF2, MYH11, MYH6, MYL2, MYNN, MYO5B, MYOT, MYRF, MZT2A, N4BP2, NAA38, NAB1, NANOG, NARS1, NARS2, NASP, NCDN, NCK1, NDRG2, NDUFA3, NDUFA7, NDUFA8, NDUFAB1, NDUFB10, NDUFB2, NEFL, NEFM, NEK2, NELL1, NET1, NEU1, NEUROD1, NEUROG2, NF1, NFATC1, NFATC3, NFIB, NFKB1, NFKBIA, NFKBID, NFKBIE, NFKBIL1, NFYA, NFYC, NGFR, NID1, NINJ1, NIPAL3, NKAIN1, NKX3-1, NKX6-2, NLRX1, NMD3, NMS, NOG, NONO, NOP2, NOP56, NOSIP, NOTCH1, NOTCH2, NOVA2, NPRL2, NPRL3, NPTN, NPTX1, NQO1, NQO2, NR1D2, NR2E1, NR2F1, NR2F2, NR3C1, NR4A1, NR4A2, NRAS, NREP, NRG2, NRGN, NSD1, NSD3, NSL1, NSMAF, NSUN6, NT5E, NTM, NTN4, NTRK3, NUCB1, NUCB2, NUDT11, NUDT12, NUF2, NUP133, NUP205, NUP43, NUP54, NUP58, NUP88, NUPR1, NUSAP1, NXPE3, OAS2, OAS3, OAT, OBSCN, OCA2, ODC1, OGN, OIP5, OLFM4, OMG, OPA1, OPCML, OPRM1, OPTN, OR2T34, OR5J2, OR5K4, ORM1, ORM2, OS9, OSBPL11, OSGEPL1, OSMR, OTOP1, OTUD3, OVOL1, P2RX1, P2RX5, P2RX7, P4HA2, PABPN1, PACRGL, PAFAH1B3, PAH, PAIP1, PAK1, PAK2, PAM, PAPLN, PAPOLA, PAPPA, PAQR3, PAQR5, PARD6B, PAX8, PBK, PBX3, PBXIP1, PCDH1, PCDH8, PCDHA4, PCLAF, PCNA, PCNP, PCNT, PCOLCE2, PCSK7, PCSK9, PDAP1, PDCD5, PDE1B, PDE6A, PDE6C, PDE7A, PDGFB, PDGFRA, PDLIM1, PDPK1, PDRG1, PDZRN4, PEMT, PENK, PEX1, PEX5, PFKFB3, PFKFB4, PFKP, PFN2, PGAM2, PGAP1, PGM2, PGM5, PGR, PHACTR4, PHF11, PHKA1, PHKA2, PHLDA1, PHLDB1, PI3, PIAS4, PIK3C2B, PIK3CA, PIK3CD, PIK3CG, PIK3R1, PIK3R3, PIK3R4, PIK3R5, PIM1, PIN1, PIP, PIP4K2A, PIP4K2B, PIP4P1, PIPOX, PITPNB, PITPNM1, PKDCC, PKIA, PKLR, PKM, PKMYT1, PKP2, PKP3, PLA2G12A, PLA2G2F, PLAC8, PLAGL1, PLAGL2, PLAUR, PLB1, PLCB1, PLCB4, PLCD1, PLD4, PLG, PLIN2, PLK1, PLK2, PLK4, PLOD2, PLPP3, PMAIP1, PMEL, PMPCA, PNN, PNO1, PNPT1, PNRC1, POGLUT1, POLA1, POLA2, POLD3, POLD4, POLE, POLE2, POLR1C, POLR1D, POLR2A, POLR2J, POLR2L, POLR3K, PON2, POR, POT1, PP2D1, PPARD, PPARGC1A, PPARGC1B, PPAT, PPCS, PPFIA4, PPFIBP2, PPM1B, PPM1D, PPM1E, PPP1R12A, PPP1R12C, PPP1R14C, PPP1R18, PPP1R1A, PPP2CA, PPP2CB, PPP2R1A, PPP2R1B, PPP2R5A, PPP3CB, PPP4R3B, PPP6R1, PPP6R2, PRB4, PRC1, PRCP, PRDM7, PRDX1, PREPL, PRKACA, PRKACG, PRKAR1A, PRKAR1B, PRKAR2A, PRKAR2B, PRKCD, PRKCE, PRKCG, PRKCSH, PRKCZ, PRL, PRNP, PROCR, PROM1, PRPF38B, PRPF40A, PRR19, PRSS1, PRUNE1, PRXL2A, PSAP, PSCA, PSEN2, PSENEN, PSG9, PSMA1, PSMA3, PSMA4, PSMA7, PSMB10, PSMB3, PSMB4, PSMB6, PSMC1, PSMC4, PSMC5, PSMD1, PSMD10, PSMD11, PSMD2, PSMD3, PSMD4, PSMD5, PSMD7, PSMD8, PSMD9, PSME2, PSME3, PSME3IP1, PSMG1, PSRC1, PSTK, PSTPIP2, PTDSS1, PTEN, PTGER3, PTGES, PTGS2, PTHLH, PTK2, PTN, PTP4A1, PTPN1, PTPN2, PTPN6, PTPRC, PTPRD, PTPRE, PTPRM, PTPRO, PTPRZ1, PTTG1, PTX3, PUS1, PXDN, PXMP2, QSOX1, QTRT1, RAB18, RAB1A, RAB27A, RAB2A, RAB4A, RAB5A, RABGAP1L, RABGEF1, RAC1, RAC3, RACGAP1, RAD51B, RAI14, RANBP10, RAP1GAP2, RAPGEF2, RAPGEF3, RAPH1, RARA, RARRES1, RASA2, RASAL3, RASGRF2, RASGRP1, RASGRP2, RASL10A, RASL11B, RASSF4, RASSF5, RBBP4, RBL2, RBM12, RBM39, RBMS1, RBP1, RBP4, RCAN1, RCL1, REC114, RECQL4, REL, RELA, RELB, RET, RETREG3, REV1, RFC3, RFC4, RFK, RFNG, RFWD3, RGCC, RGS10, RGS13, RGS16, RGS2, RGS4, RGS5, RHAG, RHOH, RHOQ, RHOU, RIMS1, RINL, RIPK2, RLF, RMI1, RNASE1, RNASEH2B, RNASET2, RND3, RNF128, RNF141, RNF149, RNF150, RNF19A, RNF43, ROBO1, RORA, RP2, RPA1, RPA3, RPL10A, RPL13, RPL14, RPL19, RPL22, RPL27, RPL35, RPL36AL, RPL39, RPL39L, RPL4, RPL41, RPL6, RPL9, RPS14, RPS19, RPS20, RPS29, RPS6KA1, RPS6KA2, RPS6KA4, RPS6KB1, RPS6KB2, RPS6KC1, RRM1, RRP1B, RRS1, RSKR, RSPO1, RTCA, RTN1, RUNX1, RUNX2, RUNX3, RUVBL2, S100A14, S100A2, S100A4, S100A8, S100A9, S100PBP, SACK1D, SAFB, SANBR, SAP30L, SATB1, SCAMP2, SCARA3, SCARB1, SCN9A, SCRG1, SCRN1, SDC1, SDC4, SDCBP, SDHAF3, SDHD, SEC22B, SEC31A, SEC63, SELENOH, SELENOM, SELENOW, SELP, SEMA3B, SEMA4G, SEMA6A, SEPHS1, SEPTIN11, SERBP1, SERF2, SERPINA3, SERPINB13, SERPINB2, SERPINB6, SERPINE1, SERPINE2, SERPINF2, SERPING1, SERTAD1, SESTD1, SF3A3, SF3B1, SFRP1, SFRP5, SGCG, SGK3, SGO1, SH2D1A, SH2D4A, SH3BP2, SH3BP5, SH3GL1, SH3GL2, SHB, SHC1, SHOX2, SIGIRR, SIGMAR1, SIKE1, SIN3A, SINHCAF, SIPA1, SIPA1L2, SKIC3, SLBP, SLC12A8, SLC12A9, SLC16A1, SLC16A3, SLC16A4, SLC19A1, SLC1A5, SLC1A6, SLC20A2, SLC24A1, SLC25A18, SLC25A24, SLC25A26, SLC25A29, SLC25A36, SLC25A6, SLC26A7, SLC27A6, SLC29A2, SLC2A12, SLC2A2, SLC2A3, SLC2A4, SLC2A9, SLC35A1, SLC35B1, SLC38A2, SLC39A14, SLC39A4, SLC39A8, SLC46A1, SLC67A1, SLC6A20, SLC6A6, SLC7A11, SLC7A14, SLC7A5, SLC8A1, SLCO3A1, SLFN12L, SLIRP, SLIT2, SLIT3, SLPI, SMAD4, SMARCA1, SMARCA2, SMARCA4, SMARCC1, SMARCC2, SMARCE1, SMC2, SMC5, SMG1, SMG6, SMOC2, SMPD1, SMPD3, SMURF1, SNAP25, SNCA, SNN, SNORC, SNRNP40, SNRPB, SNRPD1, SNRPE, SNTB2, SNW1, SNX10, SNX2, SOCS1, SOCS3, SOCS5, SOD1, SOD2, SORD, SORL1, SOS1, SOX17, SPAG5, SPARC, SPC24, SPC25, SPDEF, SPEF1, SPG21, SPIB, SPIN3, SPINT1, SPIRE1, SPMAP2, SPN, SPOCK1, SPOCK3, SPON2, SPR, SPRY2, SPTLC1, SQOR, SRC, SRCIN1, SRD5A1, SRD5A3, SREBF1, SREBF2, SRGAP2C, SRM, SRP68, SRPRA, SRSF3, SRSF7, SSBP1, SST, ST14, ST3GAL5, ST6GAL1, ST7, ST8SIA2, ST8SIA3, STAB1, STAC, STARD10, STARD9, STAT1, STAT3, STAT4, STAT5A, STAT5B, STC1, STEAP1, STK11, STK3, STK32C, STMN4, STOM, STX2, STX8, STXBP1, STXBP5, SUGP2, SULT1A3, SUN1, SUZ12, SV2C, SYBU, SYK, SYNE3, SYT2, SZRD1, SZT2, TAAR8, TACC1, TACSTD2, TAF10, TAF12, TAGAP, TAL1, TAL2, TANK, TAS2R14, TBC1D8, TBCC, TBL1X, TCEAL1, TCF20, TCF3, TCF4, TCF7L2, TCIRG1, TCL1A, TCN1, TDP1, TEAD2, TEKTIP1, TENT5B, TERF2, TERT, TEX11, TFCP2, TFDP2, TFEB, TFF1, TFPI, TFPI2, TGFA, TGFB1I1, TGFB2, TGFBI, TGFBR1, TGFBR2, TGFBR3, TGS1, THBD, THBS2, THBS4, THSD4, TIE1, TIFAB, TIMM23, TIMM23B, TIMP1, TIPARP, TK1, TKT, TLK1, TLR9, TM7SF3, TM9SF3, TMED10, TMEFF1, TMEM138, TMEM178A, TMEM219, TMEM37, TMIGD1, TMOD1, TMPO, TMSB10, TMX1, TNF, TNFRSF10D, TNFRSF11B, TNFRSF12A, TNFRSF1A, TNFRSF21, TNFRSF25, TNFSF4, TNIK, TNMD, TNRC6A, TOB1, TOMM20, TOP1, TOP1MT, TOP2A, TOP2B, TOP6BL, TOPORS, TOX3, TP53, TP53RK, TP63, TPBG, TPD52L2, TPM1, TPM4, TPP1, TPT1, TRAF3IP3, TRAFD1, TRAK1, TRAPPC12, TRAPPC2L, TRIM15, TRIM26, TRIM32, TRIM33, TRIM8, TRIOBP, TRIP13, TRIP6, TRMT61B, TSC22D1, TSC22D3, TSLIG3A, TSPAN1, TSPAN17, TSR2, TTC5, TTF2, TTK, TTR, TUBA1A, TUBA1B, TUBA1C, TUBA3C, TUBB, TUBB2A, TUBB3, TUBGCP4, TUFM, TUG1, TXN, TXNIP, TXNRD2, TYRP1, TYW3, U2AF1, U2SURP, UAP1, UBA52, UBA6, UBASH3B, UBB, UBE2L3, UBE2Q2, UBE2QL1, UBE2T, UBQLN1, UCHL3, UGCG, UGGT2, UGT1A5, UGT1A6, UGT1A7, UGT2A3, UHRF1, UHRF2, UMPS, UNC45A, UNC5C, UNC5CL, UNC5D, UNG, UPF3B, UQCRHL, USP1, USP12, USP31, VASH2, VAV2, VCAM1, VCAN, VCL, VDR, VEGFA, VEGFC, VIM, VNN2, VPREB1, VPREB3, VRK1, VWA1, VWA5A, WARS1, WBP4, WDR73, WNT3, WNT5A, WSCD1, WWC1, XAF1, XDH, XPA, XRCC5, XRCC6, YBX1, YBX3, YEATS2, YES1, YPEL5, YWHAB, YWHAG, YWHAZ, YY1, ZAP70, ZBED5, ZBTB17, ZBTB18, ZBTB40, ZBTB43, ZBTB8B, ZC3H12A, ZC3H13, ZDHHC22, ZFAT, ZFP36, ZFP90, ZFR, ZIC1, ZMYND8, ZNF182, ZNF202, ZNF268, ZNF410, ZNF480, ZNF503, ZNF532, ZNF652, ZNF678, ZNF688, ZNHIT3, ZSCAN32, ZWINT
